Paper: PMC3532880
Source: Rummagene, which extracts columns of genes from supplementary tables. Genes are given as human symbols even where the study used another organism, and not in the table's order.

Column: v1.xml-Table_2-Nuclei
Genes (5): COX5A OCA2 MLC1 GPSM2 DMPK
